Paper: PMC5227118
Source: Rummagene, which extracts columns of genes from supplementary tables. Genes are given as human symbols even where the study used another organism, and not in the table's order.

Column: BMRI2016-2904832.nxml--Haplotypes
Caption: modified standard 15-locus set. 19 haplotypes differing by more than two loci were identified (**Table 5**)  Population structure of Cameroon family prevalent lineage SIT 61 strains analyzed with a modified standard 15-locus MIRU/VNTR systemC1C2C3C4C5C6C7C8C9C10C11C12C13C14C15C16C17C18C19Total
Genes (11): BBS9 C12orf57 C2 C3 C4A C5 C6 C7 C9 PLAC8 SUPT20H
